Source: Rummagene, which extracts columns of genes from supplementary tables. Genes are given as human symbols even where the study used another organism, and not in the table's order.

Genes (37): TEK, CDH2, KRT8, COMP, CLEC2B, BGLAP, SPARC, SGCG, CA12, COL1A1, PAX1, THY1, RUNX2, GAPDH, SPP1, TNNT3, PTN, SFRP2, SNAP25, COL5A1, UTS2R, CD24, ACTB, COL12A1, ACTA1, FGFR3, VCAN, KRT18, BASP1, TYRO3, BGN, TERT, KRT19, COL6A2, MYH1, FOXF1, TNMD
Column: ADHM-14-0-s001.docx-0-Table_S1_List_of_qPCR_Primers

Paper: PMC12004445
